Paper: PMC6785536
Source: Rummagene, which extracts columns of genes from supplementary tables. Genes are given as human symbols even where the study used another organism, and not in the table's order.

Column: 41598_2019_50891_MOESM8_ESM.xlsx-Cisplatin_candidates-Gene_refGene
Caption: been documented in databases (see sheets TCGA SMG in Tables S1, S3, S5 and **S7**)  Suppl Table 7
Genes (75): ABCC2, ABCF2, ATP7A, AXIN2, BCL2, BIRC5, BRCA2, CAPN1, CAPN10, CAPN11, CAPN12, CAPN13, CAPN2, CAPN3, CAPN7, CAPN8, CAPN9, CCN2, CCND1, CDH1, CDKN2A, CHUK, CTNNB1, DYRK1B, ERBB2, ERCC1, ERCC2, GCLC, GCLM, GSR, GSTM1, GSTP1, HDAC10, HDAC3, HDAC4, HDAC5, HDAC7, HDAC9, HSP90AA1, HSPA1B, KEAP1, LEF1, LGR4, LGR5, LGR6, MKI67, MLH1, MSH2, MST1, MT1A, MT1B, NFKB1, NKD1, NOTCH1, NOTCH2, NQO1, PPIA, PSMD10, RPL32, SIRT3, SIRT4, SIRT5, SIRT6, SIRT7, SLC22A2, SLC3A2, SLC7A11, SQSTM1, TEAD1, TP53, TP63, TP73, XAF1, YAP1, ZEB1

Column: 41598_2019_50891_MOESM8_ESM.xlsx-TCGA_SMG-Gene_refGene
Caption: been documented in databases (see sheets TCGA SMG in Tables S1, S3, S5 and **S7**)  Suppl Table 7
Genes (23): ARID1A, BTG2, CCND3, CCNE1, CDKN2A, CREBBP, EGFR, EP300, ERBB2, ERBB3, ERCC2, FGFR3, FOXA1, HRAS, KDM6A, NECTIN4, PIK3CA, PTEN, RB1, RXRA, TP53, YAP1, ZFP36L1

Column: 41598_2019_50891_MOESM4_ESM.xlsx-Cisplatin_candidates-Gene_refGene
Caption: of which have been documented in databases (see sheets TCGA SMG in Tables S1, **S3**)  Suppl Table 3
Genes (73): ABCC2, ABCF2, ATP7A, ATP7B, AXIN2, BACH1, BCL2, BIRC5, BRCA1, BRCA2, CAPN10, CAPN11, CAPN13, CAPN2, CAPN3, CAPN8, CAPN9, CASP6, CASP9, CCN2, CCND1, CDH1, CDKN2A, CHUK, DYRK1B, ERBB2, ERCC1, ERCC2, GCLC, GCLM, GPX1, GSR, HDAC3, HDAC4, HDAC5, HDAC7, HDAC9, HSP90AA1, KEAP1, LATS1, LEF1, LGR4, LGR5, LGR6, MKI67, MLH1, MSH2, MST1, MT1A, MT1B, NFKB1, NKD1, NOTCH1, NOTCH2, NQO1, PPIA, PSMD10, SIRT3, SIRT4, SIRT6, SIRT7, SLC22A2, SLC3A2, SLC7A11, SQSTM1, TEAD1, TP53, TP63, TP73, VDAC2, XAF1, XRCC3, ZEB1

Column: 41598_2019_50891_MOESM4_ESM.xlsx-TCGA_SMG-Gene_refGene; 41598_2019_50891_MOESM5_ESM.xlsx-TCGA_SMG-Gene_refGene
Caption: of which have been documented in databases (see sheets TCGA SMG in Tables S1, **S3**)  Suppl Table 3
Genes (24): CCND3, CCNE1, CDKN2A, CREBBP, E2F3, EGFR, EP300, ERBB2, ERBB3, ERCC2, FGFR3, FOXA1, HRAS, KDM6A, MDM2, NCOR1, NECTIN4, PIK3CA, PPARG, RB1, RXRA, TP53, TSC1, ZFP36L1

Column: 41598_2019_50891_MOESM12_ESM.xlsx-Unique_in_253J-LTT-Gene_refGene
Caption: Suppl Table 11
Genes (1343): A2M, A2ML1, AADAT, AASS, ABCA13, ABCA4, ABCA5, ABCC3, ABCC6, ABCF2, ABCG4, ABCG8, ABHD12B, ABL1, ABRAXAS2, ACAP3, ACD, ACSF3, ACSM4, ACSM5, ACSM6, ACSS1, ACSS3, ACTB, ACTR1B, ADAM17, ADAMTS12, ADAMTS16, ADAMTS18, ADAMTS2, ADAMTS20, ADAMTSL1, ADAMTSL3, ADAMTSL5, ADCK2, ADCY2, ADCY5, ADGRB2, ADGRL2, ADH1C, ADH5, ADNP, ADRA1A, ADRA2A, ADRB1, ADSS2, AEBP2, AGAP1, AGBL1, AGRN, AIRE, AK9, AKAP9, ALDH3A1, ALOX15, ALPL, ALPP, AMH, AMT, ANAPC1, ANAPC5, ANGPTL2, ANK2, ANK3, ANKRD13D, ANKRD18A, ANKRD24, ANKRD31, ANKRD33B, ANKRD39, ANLN, ANO1, ANO2, ANTXR2, ANXA6, ANXA9, AOAH, AOC1, AOX1, APBA1, APBA2, APBB1IP, APOBEC4, APTX, ARAP1, ARHGAP10, ARHGAP22, ARHGAP23, ARHGAP29, ARHGEF1, ARHGEF12, ARHGEF16, ARHGEF18, ARHGEF25, ARHGEF3, ARHGEF38, ARID1A, ARMC1, ARSG, ARSI, ART5, ASCC3, ASMT, ASNS, ASPM, ASTN1, ASZ1, ATAD5, ATF6B, ATG9B, ATP10B, ATP1A2, ATP2A3, ATP2B2, ATP7A, ATP7B, ATP8A2, ATP8B2, ATP8B4, ATXN1, ATXN2L, AUTS2, AXIN2, B3GALT1, B3GAT1, B4GALNT3, B4GALT2, BABAM2, BAHCC1, BARHL2, BAZ1A, BBS10, BCL6B, BCO2, BEST1, BHLHE41, BHMT2, BKGD, BLM, BMP6, BMP8B, BORA, BORCS8, BPIFB2, BPIFB3, BPTF, BRWD1, BRWD3, BSDC1, C10orf53, C12orf60, C12orf76, C1orf116, C1orf162, C2orf69, C3, C3orf38, C6, C8A, C9orf43, CA10, CA14, CABP4, CACNA1C, CACNA1D, CACNA1F, CACNA1S, CACNA2D4, CALD1, CAMK2A, CAMKK1, CAMSAP1, CAMSAP2, CAND1, CAPN12, CAPN9, CARD11, CARD14, CARMIL2, CARS2, CASC3, CASKIN2, CATSPERD, CATSPERG, CAVIN4, CBR3, CCAR1, CCDC14, CCDC167, CCDC40, CCDC66, CCDC69, CCDC70, CCDC85A, CCDC91, CCER2, CCR4, CCZ1, CD177, CD207, CD209, CD38, CDA, CDC42BPA, CDC42BPG, CDC7, CDCA7, CDH12, CDH26, CDH9, CDK11A, CDK7, CDKAL1, CDO1, CEACAM1, CEACAM21, CEACAM5, CEBPZ, CELF2, CENPK, CEP162, CEP170B, CEP192, CEP250, CEP41, CEP70, CES3, CFAP100, CFAP46, CFAP74, CFHR5, CGREF1, CHD2, CHD3, CHD6, CHD8, CHL1, CHPF2, CHUK, CIITA, CIMAP3, CIMIP1, CIMIP6, CISD3, CKAP2, CKAP5, CLCA1, CLCN7, CLDN15, CLEC12A, CLEC4E, CLMN, CLN3, CLPP, CLTC, CMA1, CNDP1, CNGA2, CNGB1, CNOT1, CNOT11, CNTN3, CNTNAP3B, CNTNAP4, CNTROB, COA7, COL12A1, COL13A1, COL18A1, COL19A1, COL1A1, COL20A1, COL2A1, COL3A1, COL4A2, COL5A1, COL5A3, COL6A3, COL7A1, COP1, COX10, CPD, CPEB1, CPNE1, CPNE2, CPNE5, CREB3L2, CROCC, CROT, CRYBA2, CSF2RB, CSMD3, CST2, CSTF1, CTAGE15, CTBS, CTDP1, CTR9, CTSO, CUL9, CWF19L1, CYP2A6, CYP2F1, CYP4F3, DALRD3, DCC, DCDC2, DCDC2B, DCHS1, DCHS2, DCLK2, DCLRE1A, DCT, DDI2, DDX1, DDX11, DDX18, DDX20, DDX27, DDX31, DEF6, DEFB128, DENND1B, DGKK, DHDDS, DHX38, DHX57, DIAPH1, DLK1, DLL3, DLX5, DMPK, DMRTC2, DNAAF3, DNAH1, DNAH10, DNAH2, DNAH7, DNAH9, DNAI4, DNMT1, DOCK10, DOCK11, DOCK6, DOK1, DOK7, DOP1B, DPEP3, DPPA4, DPYSL3, DQX1, DRD3, DRD4, DRGX, DTHD1, DTNB, DTX2, DUOX2, DYNLT1, DYNLT2, DYSF, ECT2, EEF1A2, EEF1D, EGFLAM, EGR3, EHD2, EI24, EIF3A, EIF3F, EIF3L, ENPEP, ENTHD1, ENTPD2, EPAS1, EPHB1, EPHB6, EPS8L2, EPS8L3, ERAP1, ERG, ERICH6B, ERVV-2, ESYT2, EVI2A, EVPLL, EXOC2, EXOC4, EXOC5, F2, F2RL1, F5, FAM124B, FAM13A, FAM13B, FAM171B, FAM186A, FAM20A, FAM219B, FAM229A, FAM25A, FAM47B, FAM76A, FANCA, FANCD2, FANCL, FASN, FAT3, FBN2, FBN3, FBXL20, FBXO25, FBXO7, FBXW10, FCHSD1, FCRL5, FEZ1, FFAR2, FGF23, FGFBP1, FGR, FHIP1B, FIGNL1, FKBP1B, FKBP6, FLG, FLNA, FLNB, FLOT1, FLRT2, FLT1, FLT4, FMN1, FN1, FNIP1, FOXA2, FOXB2, FOXN4, FOXP3, FRAS1, FREM2, FRG2, FRY, FSCB, FSCN3, FSHR, FUBP1, FYCO1, GABPB2, GABRQ, GAK, GALNT16, GAREM1, GARIN5B, GBA2, GCK, GCN1, GCNT7, GFI1, GFRA1, GGTLC1, GH1, GINS2, GIPR, GIT1, GJD3, GLB1, GLIPR1L2, GLYCTK, GLYR1, GNAS, GOLGA6A, GOLM1, GON4L, GOT1, GPAT4, GPN1, GPR108, GPR156, GPR26, GPR78, GPRC6A, GPSM3, GRAMD1B, GREB1, GRHL2, GRIA1, GRIA2, GRIK4, GRIN3B, GRIP2, GRM8, GRWD1, GSE1, GSPT1, GSTA5, GSTM5, GTF2IRD1, H1-0, H2AC1, HAAO, HAPLN3, HCN1, HCST, HDAC11, HDAC6, HDAC9, HDC, HDGF, HEATR5B, HECW1, HEG1, HELZ, HEPH, HERC2, HHIP, HIBCH, HIP1R, HK1, HLA-DMB, HMGB4, HNF4G, HNRNPUL1, HOXA4, HOXB8, HOXC9, HSD17B11, HSP90AA1, HSP90B1, HSPG2, HTR3A, HTR3E, HYCC1, HYDIN, ICE1, IER3IP1, IFFO1, IFNA7, IFT122, IFT70A, IFT88, IGDCC4, IGF1R, IGSF1, IL17RC, IL17RD, IL1R1, IL25, IL33, IL36R, IMPG1, INCENP, INTS1, INTS13, INTS6, INTS6L, IP6K2, IPO8, IPO9, IQGAP2, IQSEC1, IQSEC3, ISL1, ISLR2, ITGA2B, ITGA7, ITGAL, ITIH3, ITIH4, IWS1, IZUMO2, JAG2, JAK2, JAKMIP1, JAKMIP3, JUP, KAT6B, KBTBD7, KBTBD8, KCNA1, KCNH2, KCNK10, KCNK17, KCNT2, KCP, KCTD12, KCTD17, KCTD8, KDM2B, KDM4A, KDM5A, KDM8, KEL, KIAA0753, KIAA1755, KIF13B, KIF18A, KIF3A, KIF7, KIR3DL1, KIZ, KLF7, KLHL10, KLHL14, KLHL3, KLHL4, KLRC1, KMT2C, KMT2D, KNTC1, KRABD3, KRT35, KRT37, KRT38, KRT78, KRT82, KRT83, KRTAP10-10, KRTAP10-3, KRTAP23-1, KRTAP4-11, KRTAP4-7, KRTAP5-2, KRTAP5-4, KRTAP5-5, KRTAP5-6, L3MBTL4, LAMA2, LAMA5, LAMC3, LAMP3, LATS2, LCE2D, LCK, LCN15, LCORL, LCP2, LDB3, LDHD, LDLRAD1, LGALS2, LGALS9B, LGR4, LHPP, LHX5, LMAN1, LMNA, LOXHD1, LOXL3, LRCH2, LRCH4, LRFN4, LRP1B, LRP2, LRP4, LRP5, LRRC14B, LRRK2, LTBP1, LTBP2, LYRM4, LYSMD4, MACF1, MADD, MAGEC3, MAGI3, MAMDC4, MAML3, MAP1LC3A, MAP2K3, MAP3K19, MAP3K4, MAP4K4, MAPK8IP2, MAPK8IP3, MAPKAP1, MARCO, MARK4, MARVELD2, MASTL, MATN1, MATR3, MAX, MCC, MCTP1, MCTP2, MDGA2, MED12L, MED13L, MEGF10, MEGF6, MEOX2, MET, METTL22, MGAM, MGARP, MGRN1, MICAL2, MICAL3, MIDEAS, MIER1, MIF4GD, MITD1, MLH1, MMD2, MMEL1, MMP11, MMP3, MOCS1, MORC3, MORN3, MPND, MPO, MPRIP, MPZ, MRC2, MRPL54, MSGN1, MSH6, MT1M, MTHFR, MTSS2, MUC16, MUC2, MUC7, MYBPHL, MYH1, MYH6, MYH7B, MYH8, MYL7, MYO15A, MYO1F, MYO1H, MYO5C, NAA20, NACAD, NAGA, NAGK, NAGPA, NAPRT, NAT16, NBPF1, NCAPD3, NCAPH, NCAPH2, NCOR2, NDOR1, NDST3, NDUFB7, NEFH, NEFM, NEK9, NELL2, NF1, NFATC2, NFATC3, NFKB2, NGFR, NINL, NIPAL4, NIPBL, NKAIN3, NLRP2, NLRP8, NMUR2, NNT, NOD1, NOL6, NOP16, NOP56, NOS1, NOVA1, NOX5, NOXRED1, NPAS2, NPEPPS, NPFFR2, NPHP4, NPHS2, NR1H4, NRCAM, NRXN2, NSD1, NT5C2, NT5C3A, NTM, NTRK1, NUBP2, NUCB2, NUDT19, NUMBL, NUP188, NUP210, NUP58, NUP98, OBSCN, OBSL1, OGFR, OLR1, OPLAH, OPRK1, OR10G7, OR10H4, OR11G2, OR11H6, OR12D2, OR2A7, OR4D1, OR51Q1, OR5T2, OR6B2, OR7G3, OR8S1, OTOP3, OTULIN, P2RX6, P2RY1, P2RY13, PABPC1L, PABPC5, PAIP1, PAIP2B, PALM2AKAP2, PANX2, PAPOLA, PARVG, PATJ, PAX8, PAXBP1, PCBP3, PCDH1, PCDH15, PCDHA4, PCDHA8, PCDHAC2, PCDHB5, PCDHB8, PCDHB9, PCDHGA4, PCNT, PCSK5, PDE2A, PDE4D, PDE8A, PDGFRB, PDK2, PDLIM5, PDPR, PDXP, PDZD8, PEAK3, PEX11A, PEX6, PFN1, PGAP1, PGAP6, PGBD5, PGGHG, PGK2, PGM5, PGR, PHF7, PHYKPL, PIAS1, PIGN, PIGU, PILRA, PKD1, PKD1L2, PLA2G15, PLA2G4F, PLA2G7, PLB1, PLCD3, PLCH2, PLEK, PLEKHA4, PLEKHA7, PLEKHG1, PLET1, PLIN2, PLIN5, PLXNA2, PLXNA4, PLXNB1, PLXNB3, PMFBP1, PMS2, PNMT, PNPLA6, POF1B, POFUT4, POLG, POLK, POLR2E, POLRMT, POSTN, POU3F2, PPFIA2, PPHLN1, PPIL2, PPM1B, PPM1D, PPP1R13L, PPP1R35, PPP2R1A, PPP3CA, PRAMEF1, PRAMEF2, PRB4, PRDM5, PRDM6, PREX1, PRIM2, PRKDC, PRKG1, PRODH2, PROM2, PRPF19, PRPSAP2, PRR12, PRR21, PRSS3, PRSS41, PRSS55, PRTG, PSD3, PSMC3, PSMC4, PSMD11, PSMD2, PSMF1, PTF1A, PTGIR, PTH2, PTPN18, PTPRE, PTPRN, PTPRZ1, PUF60, PUS10, PWP2, PXDNL, PYGL, PZP, QNG1, R3HDM2, RAB2B, RAB34, RAB3D, RAB40B, RADIL, RALA, RALY, RAMP2, RAPGEF1, RAPGEF2, RASAL3, RASEF, RASGEF1C, RASL11A, RAVER2, RBFOX1, RBMS2, RBMX, RBPJ, RBPJL, RCC2, RECQL4, RETREG3, REV1, RFPL4A, RFX1, RFX2, RFX6, RGPD3, RGS12, RHBDD3, RHOQ, RIN1, RIN2, RIN3, RMDN3, RMND1, RNASEL, RNF125, RNF157, RNF207, RNF34, ROBO1, ROR1, ROS1, RP1L1, RPL3L, RPLP2, RPN2, RPRD1B, RPS21, RPTN, RTCA, RTN4, RTRAF, RWDD1, RXFP3, RXRG, RYR1, SAAL1, SAC3D1, SACK1D, SACK1G, SACS, SAMD9, SART3, SBF1, SC5D, SCARF1, SCML2, SCN10A, SCYL2, SDK2, SEC24C, SEC62, SEL1L2, SELENOP, SEMG2, SENP5, SERINC5, SERPINA4, SERPINB2, SERPINE1, SEZ6L, SH2D3C, SH2D5, SH3BP2, SH3TC1, SH3TC2, SH3YL1, SHANK3, SHARPIN, SHISA4, SHISA6, SHKBP1, SHPRH, SI, SIGLEC10, SIK1, SIN3B, SIRPG, SIX4, SLAMF1, SLC18A3, SLC19A1, SLC19A3, SLC1A6, SLC22A23, SLC22A7, SLC24A3, SLC25A10, SLC25A42, SLC26A11, SLC26A4, SLC26A5, SLC26A6, SLC2A14, SLC35A1, SLC35B4, SLC35D1, SLC35D4, SLC35F1, SLC35F3, SLC36A1, SLC39A12, SLC44A1, SLC4A3, SLC5A7, SLC5A9, SLC6A18, SLC6A5, SLC9A2, SLC9A4, SLCO3A1, SLFN11, SLITRK6, SMARCA4, SMARCC2, SMG5, SMPD2, SMTN, SMYD3, SMYD5, SNAPC3, SND1, SNRK, SNX18, SORD, SOX11, SOX30, SOX6, SOX9, SP100, SP2, SPATA31A6, SPATA31C1, SPATA31F1, SPDYE4, SPEF2, SPESP1, SPHK2, SPMIP6, SPNS3, SPPL2C, SPRR1A, SPRR3, SPRTN, SPTBN1, SPTBN2, SPZ1, SQSTM1, SREBF1, SREK1IP1, SRGAP1, SRP68, SRPK1, SRPK3, SRRD, SSC4D, ST6GAL1, ST8SIA4, STAB2, STARD9, STAT3, STK26, STMND1, STOML2, STRA6, STRIP2, STX1B, STYXL1, SUGCT, SV2B, SWAP70, SYNE2, SYNGR3, SYNPO, SYNRG, SYT12, SYT13, SYT16, SYTL4, TACC2, TAF3, TAF6, TARM1, TARS3, TBC1D10A, TBC1D30, TBCB, TBPL2, TBX21, TCF21, TCHHL1, TCOF1, TCTN1, TDRD1, TDRD9, TDRP, TEAD3, TEDC1, TEKT2, TEKTL1, TEX14, TEX47, TFIP11, TGFB1I1, TGFBR3, TGM6, TGOLN2, TH, THAP7, THSD1, TIE1, TLCD3A, TLK2, TLR4, TLX1, TM2D1, TMC3, TMC6, TMCO4, TMED2, TMEM132B, TMEM132C, TMEM132D, TMEM132E, TMEM141, TMEM170A, TMEM171, TMEM179, TMEM222, TMEM232, TMEM250, TMEM87B, TMPRSS2, TMPRSS4, TNFRSF12A, TNFSF11, TNKS, TNKS2, TNS4, TNXB, TOM1L1, TOMM40, TP53, TP53AIP1, TPRA1, TPSAB1, TREML4, TRIM48, TRIM50, TRIM51, TRIM66, TRIM68, TRIM71, TRMT2A, TRPA1, TRPC4AP, TRPC5, TRPM3, TRPM5, TRPM6, TRPM7, TRPM8, TRPV6, TSC2, TSEN2, TSHR, TSPAN10, TTC34, TTC39C, TTN, TUT7, TVP23B, UBA3, UBAP1L, UBE2E1, UBL3, UBR2, UBR3, UBXN2B, UGGT1, UGT2B28, ULBP3, UMODL1, UNC13B, UNC45B, UNC5CL, UNC80, UNC93A, UNKL, UPK3B, URI1, USH1C, USP11, USP13, USP31, USP36, USP48, USP8, VAT1L, VAV2, VCF2, VMA22, VPS16, VPS41, VSIG10, VSTM2A, VWCE, VXN, WAPL, WARS2, WASHC4, WBP11, WDFY4, WDR17, WDR24, WDR90, WFDC5, WIPF2, WWC1, WWC2, XKR3, XKRX, XRCC1, ZAN, ZBED2, ZBTB40, ZBTB46, ZCCHC3, ZFHX3, ZFTA, ZGRF1, ZKSCAN7, ZMYND10, ZMYND15, ZNF106, ZNF135, ZNF160, ZNF185, ZNF33B, ZNF366, ZNF37A, ZNF408, ZNF479, ZNF491, ZNF492, ZNF516, ZNF544, ZNF595, ZNF638, ZNF658, ZNF676, ZNF679, ZNF688, ZNF695, ZNF711, ZNF726, ZNF746, ZNF780A, ZNF784, ZNF799, ZNF841, ZNF880, ZNF99, ZNHIT1, ZNRF3, ZP4, ZPLD1, ZSCAN1, ZSCAN18, ZSCAN23, ZSCAN29, ZSWIM5

Column: 41598_2019_50891_MOESM12_ESM.xlsx-Cisplatin_candidates-Gene_refGene
Caption: Suppl Table 11
Genes (15): ABCF2, ATP7A, ATP7B, AXIN2, CAPN12, CAPN9, CHUK, HDAC11, HDAC6, HDAC9, HSP90AA1, LGR4, MLH1, SQSTM1, TP53

Column: 41598_2019_50891_MOESM11_ESM.xlsx-Unique_in_J82-LTT-Gene_refGene
Caption: Suppl Table 10
Genes (680): ABCA10, ABCC4, ABCC6, ABCG1, ABHD15, ACACB, ACSS3, ADAM21, ADAMTS16, ADAMTS2, ADAMTS7, ADCK2, ADCY3, ADCY4, ADGRL2, ADORA2B, ADRA2B, AEBP1, AGAP1, AGAP6, AGPS, AK9, AKAP1, AKAP3, ALDH3B2, ALG1, ALG13, ALG1L2, ALMS1, ALOX15, ANAPC1, ANGPTL4, ANKRD30A, ANKRD30B, ANKRD31, ANKRD36, ANKRD36B, ANO9, AP1B1, APBA2, APBB1IP, ARFGEF2, ARHGAP29, ARHGAP4, ARHGEF11, ARHGEF19, ARHGEF33, ARHGEF40, ARID4B, ASZ1, ATM, ATP10D, ATP4A, ATP7B, AVL9, AXDND1, B3GNT8, B3GNT9, BAHCC1, BAIAP2, BBS10, BICC1, BLK, BRDT, BRSK2, BTC, C1QTNF8, C1orf122, C2CD4B, C2orf78, C3orf38, C7orf57, CACNA1C, CACNA1E, CACNB3, CAMTA1, CARMIL3, CASP9, CCDC110, CCDC152, CCDC154, CCDC178, CCDC88B, CCDC9, CCZ1, CD164L2, CD37, CDA, CDH13, CDK10, CDK5R2, CELSR2, CENPC, CEP120, CFAP184, CFAP46, CGAS, CIB2, CIZ1, CLCN7, CLEC18B, CNBD1, COBL, COL13A1, COL16A1, COL22A1, COL8A2, COX19, CPAMD8, CPLANE1, CPSF1, CPXM2, CRPPA, CSMD1, CTBP2, CTCFL, CTR9, CYP2A7, CYP4V2, DAAM1, DACT3, DCHS2, DDHD1, DDX49, DDX51, DGKG, DHX32, DIAPH1, DIP2A, DLGAP5, DLK1, DLL1, DMAC2L, DMRTB1, DNAH2, DNAH8, DNAJA4, DNAJC13, DNTT, DOCK9, DPEP2, DTX1, DTX4, DYNC1LI1, EEA1, EEF1AKMT1, EHMT2, EIF3A, EIF4E1B, EIF5AL1, ENKD1, EP400, EPG5, EPN3, EPS8L3, ERBIN, ERICH6, ERMAP, ERO1B, ESRRA, EZH1, F9, FABP2, FAM131C, FAM13A, FAM13C, FAM222A, FAM76B, FAM81B, FAM90A1, FASTKD4, FBRSL1, FBXL8, FBXW10B, FCGBP, FCSK, FGF18, FGF23, FHIP2B, FKBP2, FLG, FMN1, FMN2, FOXC1, FREM2, FRG2C, FSIP2, GABRA5, GABRB3, GABRG1, GAK, GATA6, GBX1, GCM2, GCN1, GFY, GJC2, GLB1, GLDC, GLTPD2, GOLGA8A, GOT1, GPATCH4, GPHB5, GPR108, GPR146, GPR156, GRM6, GSTZ1, GYPE, HACL1, HADH, HAL, HCAR3, HCN3, HDAC6, HECW1, HES7, HID1, HIF1A, HK2, HLA-B, HLA-C, HNRNPH1, HNRNPM, HOOK1, HOPX, HOXA10, HOXA3, HOXA4, HOXC13, HPD, HSH2D, HSPA6, HSPG2, HTT, HYDIN, IFI16, IFT70A, IGHMBP2, IGSF22, IL2RB, IL4I1, INPP5E, INTS1, INTS11, IQCE, IQSEC1, IRF2, IRF5, IRS2, IRX6, ITGAL, ITGB8, ITGBL1, JAK3, JMJD8, KAZN, KCNH6, KCNK15, KCP, KDM3A, KHSRP, KIAA0232, KL, KLF12, KLHDC4, KLHL40, KMT2D, KMT2E, KRT26, KRT6A, KRT83, KRT86, KRTAP1-3, KRTAP10-3, KRTAP10-5, KRTAP10-6, KRTAP10-7, KRTAP2-1, KRTAP2-2, KRTAP27-1, KRTAP4-1, KRTAP4-11, KRTAP4-7, KRTAP5-2, KRTAP5-5, KRTAP9-4, KRTAP9-8, KYAT1, LAMA5, LAMC1, LAMP5, LHX6, LIPT2, LPA, LRIG3, LRIT1, LRRC37A2, LRRC43, LRRC8E, LTB4R, LTBP2, LURAP1, LYPD6B, LYSMD1, MAP1S, MAP2, MAP3K4, MAPKAPK2, MATK, MBD1, MCM5, MECP2, MED12L, MED13, METRNL, METTL25, METTL2B, MIA2, MICALL1, MIDN, MIOX, MITD1, MLXIPL, MMP13, MMP9, MOV10, MPZ, MRC1, MROH2B, MRPL23, MRPS10, MRPS7, MSANTD1, MSH3, MUC16, MUC20, MUC5B, MYH14, MYH6, MYO16, MYO1C, MYO7A, MYO9A, MYO9B, MYOM3, NAPG, NAT16, NBPF1, NCAPH2, NCLN, NECAB1, NEFM, NEU1, NEURL1, NEURL4, NEUROD2, NFRKB, NKD1, NME3, NMRAL1, NOMO3, NOP2, NOP56, NOP58, NOP9, NOSIP, NOTCH3, NPAS4, NPHP1, NPR1, NPTX1, NRG1, NRXN2, NSD2, NTN1, NUBP2, NUCB2, NUDT11, NUMA1, NUMBL, NUP210, OBSL1, ODAD2, OLFM2, OR2A5, OR2B11, OR2L2, OR2T2, OR4C3, OR51B5, OR5K4, OR5P2, OR6C4, OR6P1, OTOP1, OTUD7A, OVGP1, OVOL2, PADI3, PAH, PANK2, PANK4, PBK, PBRM1, PCDHA4, PCDHB12, PCDHB8, PCDHGA1, PCF11, PCGF2, PCM1, PDE2A, PDHB, PDZD7, PFKFB3, PHF20L1, PHF21B, PHLDB2, PI4K2A, PIEZO1, PIF1, PIGL, PIP, PJA2, PKD1L2, PKD1L3, PKN2, PLA2G4F, PLCD3, PLD2, PLEC, PLEKHA4, PLEKHA5, PLEKHA7, PLEKHG3, PLEKHG5, PLEKHH1, PLEKHH2, PLEKHO2, PLXNB2, PML, PNLIPRP3, PNPLA6, PNPO, POLE3, POLR2B, POLR2E, POTEE, POTEF, PPM1E, PPP4R3A, PRAMEF1, PRAMEF2, PRB4, PRDM10, PRDX3, PRKDC, PRKG2, PRMT6, PROCR, PRR3, PRSS3, PSG3, PTCD3, PTDSS1, PTMS, PTOV1, PTPN23, PTPN4, PYGL, RAB6D, RAD9B, RAG2, RAI1, RAP1GAP2, RAPGEF4, RASA1, RASSF5, RAX2, RB1CC1, RBM11, RCSD1, RECQL5, REG1A, RFX6, RGPD3, RGPD4, RHBDD2, RIN1, RIN3, RIPK4, RIPOR1, RND3, RNF213, ROR2, RPAP1, RPL7A, RPS27L, RPS3A, RSPH14, RTP3, RTRAF, S1PR5, SAP30, SARM1, SBNO1, SCAMP1, SCAP, SCN3A, SCN7A, SCRIB, SEC14L5, SEC22B, SEL1L2, SELENOI, SEMA4A, SEMA6B, SERPINB11, SETD4, SETX, SFSWAP, SGCD, SGCE, SGIP1, SGO1, SGSM2, SH3BP1, SH3RF1, SHARPIN, SHISA9, SHROOM4, SI, SIGLEC11, SIK1, SIN3B, SKA3, SLC16A10, SLC17A4, SLC24A4, SLC25A52, SLC29A3, SLC35B4, SLC39A4, SLC5A5, SLC67A2, SLC7A1, SLC7A2, SLC9A6, SMG6, SMPD1, SMTN, SNX31, SOCS1, SORCS1, SPATA3, SPATA31F1, SPATA32, SPDYE5, SPEF2, SPEM2, SPOCK2, SPPL2B, SPRR1A, SPRR3, SPTLC3, SRRM1, ST14, STOML2, STRC, STRN3, STXBP2, SUFU, SVIL, SYNE2, SYNM, SYP, SYTL1, TACSTD2, TAF15, TAPBP, TAS2R42, TBP, TBX6, TCEAL6, TDRD5, TDRD9, TENT5A, TGFBR2, TGM6, THSD7A, THSD7B, TLNRD1, TMEM129, TMEM132D, TMEM145, TMEM165, TMEM181, TMEM191C, TMEM220, TMEM68, TMEM95, TMPRSS13, TMT1B, TMX3, TNFAIP8, TNS1, TOGARAM2, TOPBP1, TOX, TPM1, TRABD2B, TRAPPC8, TRERF1, TRIM24, TRIOBP, TROAP, TRPM1, TSKS, TSPAN11, TSPAN32, TSPOAP1, TTC31, TTN, TUBGCP3, UBXN1, UGGT2, UMODL1, UNC5B, UNC5D, UNC93B1, USH1C, USO1, USP34, USP36, USP40, USP9X, USP9Y, UTP20, VANGL2, VAX1, VCP, VWF, WASF2, WDR17, WDR90, WWC1, XRN1, ZAN, ZC3H11D, ZDHHC17, ZFAT, ZFHX4, ZFPM1, ZFYVE28, ZIM3, ZNF154, ZNF169, ZNF253, ZNF275, ZNF346, ZNF417, ZNF479, ZNF497, ZNF572, ZNF580, ZNF585A, ZNF595, ZNF638, ZNF676, ZNF7, ZNF701, ZNF737, ZNF83, ZNF837, ZNHIT3, ZSCAN21, ZSCAN29, ZSCAN4

Column: 41598_2019_50891_MOESM11_ESM.xlsx-Cisplatin_candidates-Gene_refGene
Caption: Suppl Table 10
Genes (5): ATP7B, CASP9, HDAC6, NKD1, TGFBR2

Column: 41598_2019_50891_MOESM14_ESM.xlsx-Table_S14-Gene
Caption: LTTs contained missense mutations in ATP7B, and RT-112-LTT additionally contained mutations in ATP7A (Tables **S13**)  Suppl Table 13
Genes (56): ARID1A, ATP7A, ATP7B, AXIN2, BACH1, BIRC5, BRCA1, BRCA2, BTG2, CAPN11, CAPN13, CAPN6, CAPN7, CAPN8, CAPN9, CASP9, CHUK, CREBBP, CTNNB1, EP300, ERBB2, ERCC2, FBXW7, FGFR3, FOXA1, HDAC11, HDAC6, HDAC8, HDAC9, HSP90AA1, HSPA1B, KEAP1, LGR5, LGR6, MLH1, MST1, MYC, NCOR1, NFKB1, NOTCH1, NOTCH2, PAIP1, PITX2, POLH, PPARG, RHOB, SIRT1, SIRT2, SIRT4, SIRT6, STAG2, TGFBR2, TP53, TXNIP, VIM, ZEB1

Column: 41598_2019_50891_MOESM2_ESM.xlsx-Cisplatin_candidates-Gene_refGene
Caption: and the LTTs were determined as described in Methods and are detailed in Tables **S1**  Suppl Table 1
Genes (67): ABCC2, ABCF2, ATP7A, ATP7B, AXIN2, BACH1, BIRC5, BRCA1, BRCA2, CAPN10, CAPN11, CAPN12, CAPN13, CAPN2, CAPN3, CAPN8, CAPN9, CAPNS1, CCND1, CDH1, CDKN1A, CHUK, ERCC2, GCLC, GCLM, GSR, HDAC10, HDAC3, HDAC4, HDAC5, HDAC6, HDAC7, HDAC9, HSP90AA1, HSPA1B, LATS1, LEF1, LGR4, LGR5, LGR6, MKI67, MLH1, MSH2, MST1, MT1A, MT1B, MYC, NFKB1, NOTCH1, NOTCH2, NQO1, PPIA, RPL32, SIRT3, SIRT4, SIRT6, SIRT7, SLC22A2, SLC3A2, SLC7A11, TGFBR2, TP53, TP63, TP73, XRCC3, YAP1, ZEB1

Column: 41598_2019_50891_MOESM2_ESM.xlsx-TCGA_SMG-Gene_refGene
Caption: and the LTTs were determined as described in Methods and are detailed in Tables **S1**  Suppl Table 1
Genes (23): BTG2, CCND3, CCNE1, CDKN1A, EGFR, ELF3, EP300, ERBB3, ERCC2, FGFR3, FOXA1, KDM6A, MDM2, MYC, NCOR1, NECTIN4, PIK3CA, PPARG, RB1, RHOB, RXRA, TP53, YAP1

Column: 41598_2019_50891_MOESM10_ESM.xlsx-Cisplatin_candidates-Gene_refGene
Caption: lines, the LTTs acquired various additional mutations in TCGA-SMG, which are listed in Tables **S9**  Suppl Table 9
Genes (54): ABCF2, ATP7A, ATP7B, BACH1, BBC3, BCL2, BIRC5, BRCA1, BRCA2, CAPN1, CAPN10, CAPN11, CAPN12, CAPN13, CAPN6, CAPN7, CAPN8, CAPN9, CAPNS1, CDH1, CHUK, CTNNB1, DKK4, ERBB2, ERCC2, GCLM, GSR, HDAC11, HDAC6, HDAC7, HDAC8, HDAC9, HSP90AA1, HSPA1B, KEAP1, LGR5, LGR6, MST1, MT1B, MYC, NFKB1, NOTCH1, NOTCH2, PITX2, PSMD10, RELA, SIRT1, SIRT2, SIRT4, SIRT6, TGFBR2, TP53, TP73, VIM

Column: 41598_2019_50891_MOESM10_ESM.xlsx-TCGA_SMG-Gene_refGene
Caption: lines, the LTTs acquired various additional mutations in TCGA-SMG, which are listed in Tables **S9**  Suppl Table 9
Genes (20): ARID1A, BTG2, CCNE1, CREBBP, EP300, ERBB2, ERCC2, FBXW7, FOXA1, HRAS, KDM6A, MYC, NCOR1, NECTIN4, PIK3CA, PPARG, RB1, RHOB, STAG2, TP53

Column: 41598_2019_50891_MOESM5_ESM.xlsx-Cisplatin_candidates-Gene_refGene
Caption: S9–S12. Among the LTTs, the highest number of overall novel sequence variants (Tables S2, **S4**)  Suppl Table 4
Genes (75): ABCC2, ABCF2, ATP7A, ATP7B, AXIN2, BACH1, BCL2, BIRC5, BRCA1, BRCA2, CAPN10, CAPN11, CAPN13, CAPN2, CAPN3, CAPN8, CAPN9, CASP6, CASP9, CCN2, CCND1, CDH1, CDKN2A, CHUK, DYRK1B, ERBB2, ERCC1, ERCC2, GCLC, GCLM, GPX1, GSR, HDAC3, HDAC4, HDAC5, HDAC6, HDAC7, HDAC9, HSP90AA1, KEAP1, LATS1, LEF1, LGR4, LGR5, LGR6, MKI67, MLH1, MSH2, MST1, MT1A, MT1B, NFKB1, NKD1, NOTCH1, NOTCH2, NQO1, PPIA, PSMD10, SIRT3, SIRT4, SIRT6, SIRT7, SLC22A2, SLC3A2, SLC7A11, SQSTM1, TEAD1, TGFBR2, TP53, TP63, TP73, VDAC2, XAF1, XRCC3, ZEB1

Column: 41598_2019_50891_MOESM9_ESM.xlsx-Cisplatin_candidates-Gene_refGene
Caption: and the LTTs were determined as described in Methods and are detailed in Tables S1–**S8**  Suppl Table 8
Genes (80): ABCC2, ABCF2, ATP7A, ATP7B, AXIN2, BCL2, BIRC5, BRCA2, CAPN1, CAPN10, CAPN11, CAPN12, CAPN13, CAPN2, CAPN3, CAPN6, CAPN7, CAPN8, CAPN9, CCND1, CDH1, CDKN2A, CHUK, CTNNB1, DYRK1B, ERBB2, ERCC2, GCLC, GCLM, GSR, GSTM1, GSTP1, HDAC10, HDAC3, HDAC4, HDAC5, HDAC6, HDAC7, HDAC9, HSP90AA1, HSPA1B, KEAP1, LATS1, LEF1, LGR4, LGR5, LGR6, MKI67, MLH1, MSH2, MST1, MT1A, MT1B, MYC, NFKB1, NKD1, NOTCH1, NOTCH2, NQO1, POLH, PPIA, PSMD10, RPL32, SIRT3, SIRT4, SIRT5, SIRT6, SIRT7, SLC22A2, SLC3A2, SLC7A11, SQSTM1, TEAD1, TP53, TP63, TP73, VDAC2, XAF1, YAP1, ZEB1

Column: 41598_2019_50891_MOESM9_ESM.xlsx-TCGA_SMG-Gene_refGene
Caption: and the LTTs were determined as described in Methods and are detailed in Tables S1–**S8**  Suppl Table 8
Genes (26): ARID1A, BTG2, CCND3, CCNE1, CDKN2A, CREBBP, EGFR, EP300, ERBB2, ERBB3, ERCC2, FGFR3, FOXA1, HRAS, KDM6A, MYC, NCOR1, NECTIN4, PIK3CA, PTEN, RB1, RXRA, TP53, TXNIP, YAP1, ZFP36L1

Column: 41598_2019_50891_MOESM6_ESM.xlsx-Cisplatin_candidates-Gene_refGene
Caption: which have been documented in databases (see sheets TCGA SMG in Tables S1, S3, **S5**)  Suppl Table 5
Genes (78): ABCC2, ABCF2, ATP7A, ATP7B, AXIN2, BCL2, BIRC5, BRCA2, CAPN1, CAPN10, CAPN11, CAPN12, CAPN13, CAPN2, CAPN3, CAPN5, CAPN7, CAPN8, CAPN9, CASP6, CASP9, CCN2, CCND1, CDH1, CHUK, CTNNB1, DYRK1B, ERBB2, ERCC1, ERCC2, GCLC, GPX1, GSTP1, HDAC10, HDAC3, HDAC4, HDAC5, HDAC6, HDAC7, HDAC9, HSP90AA1, HSPA1B, KEAP1, LATS1, LEF1, LGR4, LGR5, LGR6, MKI67, MSH2, MST1, MT1A, MT1B, NFE2L2, NFKB1, NKD1, NOTCH1, NOTCH2, NQO1, PPIA, PSMD10, SIRT1, SIRT3, SIRT4, SIRT5, SIRT6, SIRT7, SLC22A2, SLC3A2, SLC7A11, SNAI1, SQSTM1, TP53, TP63, TP73, XAF1, YAP1, ZEB1

Column: 41598_2019_50891_MOESM6_ESM.xlsx-TCGA_SMG-Gene_refGene
Caption: which have been documented in databases (see sheets TCGA SMG in Tables S1, S3, **S5**)  Suppl Table 5
Genes (22): CCND3, CCNE1, CREBBP, E2F3, EGFR, EP300, ERBB2, ERBB3, ERCC2, FGFR3, FOXA1, FOXQ1, KDM6A, MDM2, NCOR1, NECTIN4, NFE2L2, PIK3CA, RB1, RXRA, TP53, YAP1

Column: 41598_2019_50891_MOESM13_ESM.xlsx-Cisplatin_candidates-Gene_refGene
Caption: lines, the LTTs acquired various additional mutations in TCGA-SMG, which are listed in Tables S9–**S12**  Suppl Table 12
Genes (26): ATP7B, AXIN2, BRCA2, CAPN12, CAPN13, CAPN2, CAPN6, CAPN8, CAPN9, CHUK, ERBB2, ERCC2, HDAC3, HDAC6, HDAC7, LATS1, LGR6, MST1, MYC, NOTCH1, POLH, SIRT7, SLC3A2, TP63, VDAC2, ZEB1

Column: 41598_2019_50891_MOESM13_ESM.xlsx-TCGA_SMG-Gene_refGene
Caption: lines, the LTTs acquired various additional mutations in TCGA-SMG, which are listed in Tables S9–**S12**  Suppl Table 12
Genes (11): EGFR, EP300, ERBB2, ERBB3, ERCC2, FGFR3, FOXA1, MYC, NCOR1, RXRA, TXNIP

Column: 41598_2019_50891_MOESM3_ESM.xlsx-Cisplatin_candidates-Gene_refGene
Caption: Tables S9–S12. Among the LTTs, the highest number of overall novel sequence variants (Tables **S2**)  Suppl Table 2
Genes (83): ABCC2, ABCF2, ATP7A, ATP7B, AXIN2, BACH1, BBC3, BCL2, BIRC5, BRCA1, BRCA2, CAPN1, CAPN10, CAPN11, CAPN12, CAPN13, CAPN2, CAPN3, CAPN6, CAPN7, CAPN8, CAPN9, CAPNS1, CCND1, CDH1, CDKN1A, CHUK, CTNNB1, DKK4, ERBB2, ERCC2, GCLC, GCLM, GSR, HDAC10, HDAC11, HDAC3, HDAC4, HDAC5, HDAC6, HDAC7, HDAC8, HDAC9, HSP90AA1, HSPA1B, KEAP1, LATS1, LEF1, LGR4, LGR5, LGR6, MKI67, MLH1, MSH2, MST1, MT1A, MT1B, MYC, NFKB1, NOTCH1, NOTCH2, NQO1, PITX2, PPIA, PSMD10, RELA, RPL32, SIRT1, SIRT2, SIRT3, SIRT4, SIRT6, SIRT7, SLC22A2, SLC3A2, SLC7A11, TGFBR2, TP53, TP63, TP73, VIM, XRCC3, ZEB1

Column: 41598_2019_50891_MOESM3_ESM.xlsx-TCGA_SMG-Gene_refGene
Caption: Tables S9–S12. Among the LTTs, the highest number of overall novel sequence variants (Tables **S2**)  Suppl Table 2
Genes (28): ARID1A, BTG2, CCND3, CCNE1, CDKN1A, CREBBP, EGFR, ELF3, EP300, ERBB2, ERBB3, ERCC2, FBXW7, FGFR3, FOXA1, HRAS, KDM6A, MDM2, MYC, NCOR1, NECTIN4, PIK3CA, PPARG, RB1, RHOB, RXRA, STAG2, TP53

Column: 41598_2019_50891_MOESM7_ESM.xlsx-Cisplatin_candidates-Gene_refGene
Caption: Among the LTTs, the highest number of overall novel sequence variants (Tables S2, S4, **S6**)  Suppl Table 6
Genes (78): ABCC2, ABCF2, ATP7A, ATP7B, AXIN2, BCL2, BIRC5, BRCA2, CAPN1, CAPN10, CAPN11, CAPN12, CAPN13, CAPN2, CAPN3, CAPN5, CAPN7, CAPN8, CAPN9, CASP6, CASP9, CCND1, CDH1, CHUK, CTNNB1, DYRK1B, ERBB2, ERCC1, ERCC2, GCLC, GPX1, GSTP1, HDAC10, HDAC11, HDAC3, HDAC4, HDAC5, HDAC6, HDAC7, HDAC9, HSP90AA1, HSPA1B, KEAP1, LATS1, LEF1, LGR4, LGR5, LGR6, MKI67, MLH1, MSH2, MST1, MT1A, MT1B, NFE2L2, NFKB1, NKD1, NOTCH1, NOTCH2, NQO1, PPIA, PSMD10, SIRT1, SIRT3, SIRT4, SIRT5, SIRT6, SIRT7, SLC22A2, SLC3A2, SLC7A11, SNAI1, SQSTM1, TP53, TP63, TP73, YAP1, ZEB1

Column: 41598_2019_50891_MOESM7_ESM.xlsx-TCGA_SMG-Gene_refGene
Caption: Among the LTTs, the highest number of overall novel sequence variants (Tables S2, S4, **S6**)  Suppl Table 6
Genes (24): ARID1A, CCND3, CCNE1, CREBBP, E2F3, EGFR, EP300, ERBB2, ERBB3, ERCC2, FGFR3, FOXA1, FOXQ1, KDM6A, MDM2, NCOR1, NECTIN4, NFE2L2, PAIP1, PIK3CA, RB1, RXRA, TP53, YAP1
